Paper: PMC6357362
Source: Rummagene, which extracts columns of genes from supplementary tables. Genes are given as human symbols even where the study used another organism, and not in the table's order.

Column: 12920_2018_Article_454.nxml--Gene_Symbol
Caption: For the COAD prognostic signature (Table **5**)  Prognostic somatic mutation gene signature for COAD using MFR profilesDNALI1CDH24MICAMETTL21CIGHA1UBTFL1PSMD2CER1RERGZNF214MARCH11USP50NKD1UBTD1MEOX1KANSL3ARHGAP15SERPINB3ZNF83DMKNRP11.231C14.4SDR9C7PRKG2RANBP17COG7FBXO38PDHBZNF133C11orf53IQCHCHI3L1ZNF586
Genes (66): ABCB5, ACSM5, ARHGAP15, C8B, CAPN9, CARD11, CDH24, CER1, CHI3L1, COG7, COL4A4, COL9A1, DCAF12, DGKB, DMKN, DNALI1, DOCK3, EIF3F, FBXO38, FOXD4L6, FSHR, GRPR, HIF1AN, IQCH, KANSL3, KRT73, MACROH2A2, MARCHF11, MEOX1, METTL21C, MICA, NAV1, NKD1, NTSR1, OGFR, OR10A7, OR10H2, OR11H1, OR13C8, OR1D5, PDHB, PDPR, POU2AF2, PRKG2, PSMD2, RANBP17, RARG, RBM22, RERG, SAGE1, SCD5, SDR9C7, SERPINB3, SPDYE5, SUSD2, TREH, UBL4B, UBTD1, UBTFL1, USP50, VPS36, WDR7, ZNF133, ZNF214, ZNF586, ZNF83

Column: 12920_2018_Article_454.nxml--Gene
Genes (30): ARHGAP15, CDH24, CER1, CHI3L1, COG7, DMKN, DNALI1, FBXO38, IQCH, KANSL3, MARCHF11, MEOX1, METTL21C, MICA, NKD1, PDHB, POU2AF2, PRKG2, PSMD2, RANBP17, RERG, SDR9C7, SERPINB3, UBTD1, UBTFL1, USP50, ZNF133, ZNF214, ZNF586, ZNF83
